Paper: PMC4882099
Gene lists read by software from the paper's tables and supplementary files (Rummagene). Names were converted to human gene symbols, whatever the organism studied; row order is not kept.

Column: v1.xml-Table_2-Activation
Genes (24): ADA, ARG1, ATG10, BAX, BCL2, CCND3, CD3D, CFH, CXCR2, EBI3, GBP1, HLA-B, IKBKB, IL32, IL7R, IRF3, IRF5, ITGA6, JAK1, KIT, KLRC2, LCK, POLR1G, SELPLG

Column: v1.xml-Table_2-Others
Genes (12): BATF3, CXCL13, ETS1, GZMA, IKZF1, IL15, IL17A, IL20, IL22, IL26, IL7, IL9

Column: v1.xml-Table_2-Unnamed_6
Genes (12): BCL2, CCND3, CD34, CD3D, CD8A, CEACAM6, GBP1, IDO1, KLRC1, KLRD1, LIF, NOD1

Column: v1.xml-Table_3-Name
Genes (37): AIRE, APP, ARG1, ATG10, ATG5, B3GAT1, BATF3, BAX, BCAP31, BCL10, BCL3, C1QB, C4BPA, C6, C7, C9, CASP1, CCL18, CCL19, CCL23, CCL4, CCL8, CCND3, CCR5, CCR7, CD160, CD164, CD1A, CD247, CD34, CD3D, CD5, CD81, CD8A, CEACAM6, CEACAM8, RTRAF

Column: v1.xml-Table_3-Name_1
Genes (37): CFH, CFI, CFP, CIITA, CMKLR1, CSF1, CSF2, CTNNB1, CTSC, CTSG, CXCR1, CXCR6, DEFB103B, DEFB4A, EBI3, ETS1, FCAR, FN1, FOXP3, GATA3, GBP1, GZMA, HFE, HLA-B, HLA-DOB, ICOS, IDO1, IFNA2, IFNAR2, IFNB1, IKBKB, IKZF1, IL10, IL11RA, IL15, IL17A, IL17F

Column: v1.xml-Table_3-Name_2
Genes (39): IFNL1, IFNL2, IL18RAP, IL1R2, IL20, IL22, IL26, IL32, IL33R, IL4, IL5, IL6ST, IL7, IL7R, IL9, ILF3, IRF4, IRGM, ITGB1, JAK1, JAK2, KIR3DL1, KIR3DL2, KLRB1, KLRC2, KLRD1, KLRG1, LCK, LIF, LITAF, LY96, MAF, MALT1, MAP4K4, MAPK11, MAPK14, MBL2, MUC1, NCAM1

Column: v1.xml-Table_3-Name_3
Genes (40): NFATC1, NFKB1, NFKB2, NFKBIZ, PDGFB, PIGR, PRF1, PSMB7, PSMB8, PSMC2, PSMD7, PTGER4, RAG1, RAG2, SELPLG, SIGIRR, SLAMF1, SLAMF6, SMAD3, SRC, STAT2, STAT3, STAT5A, STAT5B, TBX21, TCF7, TFRC, TGFBR2, TIRAP, TLR1, TLR3, TLR7, TLR9, TNF, TNFAIP6, TRAF5, VCAM1, VTN, XCR1, ZBTB16
